Source: Rummagene, which extracts columns of genes from supplementary tables. Genes are given as human symbols even where the study used another organism, and not in the table's order.

Genes (15): PDPN, TK2, BICC1, MAP2K6, LIPK, ROR1, EPB41L3, FABP6, KCNA3, PRPF6, CLINT1, RGS9, MORC2, HYDIN, TENM2
Column: ajas-30-1-8.nxml--Unnamed_8
Caption: A total of **9**  Position, SNP alleles, estimated effects of SNPs for marbling score (1–9) that were detected at 5% chromosome-wise levelKCNA3EDG1ROR1LOC751811LOC100138980LOC784642EPN4FABP6ODZ2GRINL1APRPF6EPB41L3PDPNLOC539187MORC2TK2HYDINMAP2K6RGS9LOC538487LIPKBICC1

Paper: PMC5205596
